Gene lists read by software from the paper's tables and supplementary files (Rummagene). Names were converted to human gene symbols, whatever the organism studied; row order is not kept.

Genes (5): BDNF, KLF4, NLRP3, SIRT5, TRIM13
Column: v1.xml-Table_1-Targeted_gene

Paper: PMC13780277
